Paper: PMC9798263
Gene lists read by software from the paper's tables and supplementary files (Rummagene). Names were converted to human gene symbols, whatever the organism studied; row order is not kept.

Column: formative_v6i12e39947.nxml--Item
Caption: Item setting of the initial scale for SAaSS1SS2SS3IS1IS2IS3NS1NS2NS3ES1ES2ES3
Genes (8): BTNL2 GATD3 KRAS LZTR1 CHD7 PTPN11 HLA-DRB1 ESS2
